Source: Rummagene, which extracts columns of genes from supplementary tables. Genes are given as human symbols even where the study used another organism, and not in the table's order.

Genes (14): CDK16, CUL3, FTH1, GFAP, GPX4, HMOX1, IL1B, IRF1, MYC, NES, OLIG2, SLC7A11, SOX2, SUV39H1
Column: jciinsight-10-186344-s286.pdf-1-Gene_name

Genes (5): FTH1, GPX4, HMOX1, IL1B, IRF1
Column: jciinsight-10-186344-s288.xlsx-S5C-GSC3565

Paper: PMC11949068
